Paper: PMC9671801
Gene lists read by software from the paper's tables and supplementary files (Rummagene). Names were converted to human gene symbols, whatever the organism studied; row order is not kept.

Column: 41591_2022_2046_MOESM2_ESM.xlsx-Supplementary_Table_4-Gene
Caption: We quantified plasma levels of 9**1**  Supplementary tables
Genes (530): AADAT ABCA1 ABCA7 ABCC1 ABCC2 ABCC3 ABCC4 ABCG2 ABCG8 ABHD12 ABHD14A-ACY1 ABHD2 ABO ACAD11 ACAD8 ACADL ACADM ACADS ACMSD ACOT2 ACOT4 ACOT7 ACOX1 ACP1 ACP6 ACSF3 ACSM2A ACSM5 ACY3 ADH1A ADH1B ADH5 AFG2B AFMID AGA AGMAT AGPAT1 AGPAT2 AGPAT3 AGXT AGXT2 AKR1A1 AKR1C2 AKR1C3 AKR1C4 AKR1D1 ALB ALDH1A2 ALDH1L1 ALDH4A1 ALDH7A1 ALDH8A1 ALDH9A1 ALMS1 ALPL AMDHD1 AOC1 AOX1 APOA1 APOB APOC1 APOC4 APOE AQP10 ARG1 ARHGAP17 ARHGAP39 ARHGEF3 ARSA ARSB AS3MT ASPG ASS1 ATP10A ATP10D ATP8B4 ATXN2 B4GALT6 BAZ1B BBOX1 BCAT1 BCAT2 BLMH BPHL BUD13 C12orf43 C16orf46 C1S C7orf57 C8orf74 CABP1 CAPSL CAPZB CASP9 CCDC38 CCDC57 CCNT2 CD83 CDA CDK12 CELSR2 CEP89 CERS4 CETP CFAP251 CFAP53 CHD7 CLPTM1 CLYBL CMIP COMT CORIN CPS1 CPT1B CSAD CTDNEP1 CTH CUTC CYB5A CYP21A2 CYP27A1 CYP2A6 CYP2C19 CYP2C8 CYP2C9 CYP3A4 CYP3A43 CYP3A5 CYP3A7-CYP3A51P CYP4A11 CYP4B1 CYP4F11 CYP4F2 CYP51A1 CYP7A1 CYP7B1 CZIB DBH DDAH1 DDC DDTL DHTKD1 DMGDH DNAJA3 DNAJA4 DNAJC13 DNAJC21 DOCK6 DOCK7 DPEP1 DPYD DUOX2 ECI1 EGFL8 EHMT2 ELF2 ELL ELOC ELOVL2 ELOVL7 ENOSF1 ENPP6 EPHX2 ETFA ETFDH FAAH FADS1 FADS2 FADS3 FARSA FBXL20 FBXO28 FEN1 FGF2 FGGY FH FIGNL1 FMO3 FMO4 FRMD8 FUT2 GABRB1 GADL1 GATM GBA3 GBP3 GCDH GCH1 GCKR GDPD1 GGT1 GIMAP1 GLDC GLI2 GLMP GLP2R GLS2 GLTPD2 GLYATL2 GMIP GNMT GNPTAB GOT2 GPCPD1 GPR62 GPS1 GSTA1 GSTA2 GSTA5 GSTM2 GSTP1 GSTT2B GTF2H1 H3-5 HACL1 HADHA HAL HAO2 HDAC10 HEATR4 HHEX HK1 HMCN2 HNF1A HPD HSD17B12 HSPBAP1 HYAL1 HYKK IDO2 IFIH1 IFT25 IGF2R IQCF1 IQCF6 IQSEC3 ISL2 ISX ITGAL ITGB5 ITIH3 ITIH4 IVD JMJD1C JPT1 KIF11 KMO KPNA7 KYAT1 KYAT3 KYNU LACTB LAMC1 LDHC LDLR LIPC LIPG LITAF LPCAT4 LPL LRRC36 LSM12 LTA4H LURAP1 MAB21L4 MAP3K7 MAPK7 MAPKAPK5 MAST1 MBOAT7 MCCC1 MCM6 MED23 MEMO1 MFAP3L MFSD2A MGAM MLXIPL MOCOS MOCS1 MRI1 MROH6 MTCL3 MYCL MYL1 MYL2 MYLK MYRF NAALAD2 NADK2 NAPRT NASP NAT1 NAT16 NAT2 NAT8 NBPF3 NDUFS7 NDUFV1 NINL NIPSNAP2 NIPSNAP3A NKAIN3 NMB NOTCH1 NOX4 NPL NR5A1 NRL NT5C3A NUDT8 NUPR1 OPLAH OR10H4 P4HA2 PAH PANK1 PAOX PAQR7 PARP15 PBX4 PCCA PCCB PCMT1 PCNX4 PCSK9 PCYT1A PDE2A PDLIM5 PDXDC1 PECR PEMT PFAS PGM5 PHGDH PHLPP2 PHYHD1 PKD1L2 PKD2L1 PKNOX2 PLG PM20D2 PNLIPRP2 PNPLA3 PNPLA7 PNRC1 POMGNT1 PON1 POR PPDPF PPDPFL PPM1G PPM1K PRLR PRODH PRODH2 PRSS50 PSMD3 PTER PTPA PTPN11 PTRH1 PYCR3 PYROXD2 RAC3 RAD51B RBP4 REG4 REV3L RGS14 ROCK1 RRN3 RSAD2 SACM1L SAFB2 SARDH SAT2 SCARB1 SCART1 SCO1 SCO2 SELENOO SERPINA6 SETD4 SFMBT1 SFXN2 SGF29 SGO2 SH2B3 SHF SHMT2 SI SIDT2 SLC10A2 SLC12A8 SLC13A1 SLC13A3 SLC16A10 SLC16A13 SLC16A3 SLC16A9 SLC17A1 SLC17A3 SLC17A4 SLC1A4 SLC22A1 SLC22A11 SLC22A16 SLC22A2 SLC22A24 SLC22A4 SLC22A5 SLC22A9 SLC23A1 SLC25A19 SLC25A26 SLC25A29 SLC25A45 SLC27A2 SLC27A5 SLC28A1 SLC2A9 SLC34A1 SLC36A1 SLC36A2 SLC36A3 SLC38A4 SLC39A8 SLC44A5 SLC47A1 SLC47A2 SLC51A SLC52A1 SLC5A10 SLC67A2 SLC6A12 SLC6A13 SLC6A19 SLC6A20 SLC7A11 SLC7A2 SLC7A5 SLC7A6 SLC7A7 SLC7A9 SLCO1A2 SLCO1B1 SLCO1B3 SLCO5A1 SMARCD1 SMIM13 SMLR1 SNX17 SOAT1 SORD SPAG17 SPIRE2 SPRYD4 SRD5A2 SRSF12 ST6GALNAC1 STIMATE-MUSTN1 SUCLG2 SULT1A1 SULT2A1 SYCP2L SYNE2 TAS1R2 TBX10 TDO2 TEN1 THEM4 TIGD5 TKT TLCD4 TM6SF2 TMC4 TMEM163 TMEM229B TMEM230 TMEM258 TMEM266 TMEM268 TMEM45A TMEM86B TMEM94 TMIGD1 TMPRSS11E TOMM40 TOP3A TP53BP1 TPRG1 TPRX2 TRIM38 TRIM58 TRIM65 TRIT1 TSKU TTC23L TTC38 TYK2 TYMP UBA5 UBXN2B UGT1A10 UGT1A4 UGT1A5 UGT1A6 UGT1A9 UGT2B15 UGT2B17 UGT2B4 UGT2B7 UGT3A1 UMPS UPB1 UPP1 UQCRH VMO1 WARS1 WDR25 WDR81 WHR1 XDH XKR9 YES1 ZNF28 ZNF799 ZPR1 ZRANB3

Column: 41591_2022_2046_MOESM2_ESM.xlsx-Supplementary_Table_6-Gene
Caption: We quantified plasma levels of 9**1**  Supplementary tables
Genes (441): AADAT ABCA1 ABCA7 ABCC1 ABCC2 ABCC3 ABCC4 ABCG2 ABCG8 ABHD12 ABHD14A-ACY1 ABHD2 ABO ACAD11 ACAD8 ACADL ACADM ACADS ACMSD ACOT2 ACOT4 ACOT7 ACOX1 ACP1 ACP6 ACSF3 ACSM2A ACSM5 ACY3 ADH1A ADH1B ADH5 AFMID AGA AGMAT AGPAT1 AGPAT2 AGPAT3 AGXT AGXT2 AKR1C2 AKR1C3 AKR1D1 ALB ALDH1A2 ALDH1L1 ALDH4A1 ALDH7A1 ALDH8A1 ALDH9A1 ALMS1 ALPL AMDHD1 AOC1 AOX1 APOB APOE AQP10 ARG1 ARHGAP17 ARHGAP39 ARHGEF3 ARSA ARSB ASPG ASS1 ATP10A ATP10D B4GALT6 BAZ1B BBOX1 BCAT1 BCAT2 BPHL C16orf46 C1S C8orf74 CAPSL CAPZB CASP9 CCDC38 CD83 CDA CELSR2 CERS4 CETP CFAP53 CHD7 CLPTM1 CLYBL CMIP COMT CORIN CPS1 CPT1B CSAD CTDNEP1 CTH CYB5A CYP21A2 CYP27A1 CYP2A6 CYP2C8 CYP2C9 CYP3A4 CYP3A43 CYP3A5 CYP3A7-CYP3A51P CYP4A11 CYP4B1 CYP4F11 CYP4F2 CYP51A1 CYP7A1 CYP7B1 CZIB DBH DDAH1 DDC DDTL DHTKD1 DMGDH DNAJA3 DNAJA4 DNAJC13 DNAJC21 DOCK6 DOCK7 DPEP1 DPYD DUOX2 ECI1 EGFL8 EHMT2 ELF2 ELL ELOC ELOVL2 ELOVL7 ENOSF1 ENPP6 EPHX2 ETFA ETFDH FAAH FADS2 FBXL20 FBXO28 FGF2 FGGY FH FIGNL1 FMO3 FMO4 FRMD8 FUT2 GABRB1 GADL1 GATM GBA3 GBP3 GCDH GCH1 GCKR GDPD1 GGT1 GIMAP1 GLDC GLI2 GLMP GLP2R GLS2 GLTPD2 GLYATL2 GMIP GNMT GNPTAB GOT2 GPCPD1 GPR62 GSTA5 GSTM2 GSTP1 GTF2H1 H3-5 HACL1 HADHA HAL HAO2 HEATR4 HK1 HMCN2 HNF1A HPD HSD17B12 HSPBAP1 HYAL1 HYKK IDO2 IFIH1 IFT25 IQCF1 IQSEC3 ISX ITIH3 IVD JMJD1C JPT1 KIF11 KMO KYAT1 KYAT3 KYNU LACTB LAMC1 LDHC LIPC LIPG LPCAT4 LPL LRRC36 LSM12 LURAP1 MAB21L4 MAP3K7 MAPKAPK5 MAST1 MCCC1 MCM6 MED23 MGAM MOCOS MOCS1 MRI1 MROH6 MTCL3 MYL2 MYLK NAALAD2 NADK2 NAPRT NASP NAT1 NAT16 NAT2 NAT8 NBPF3 NDUFS7 NIPSNAP2 NIPSNAP3A NKAIN3 NMB NOTCH1 NOX4 NPL NR5A1 NRL NT5C3A NUPR1 OPLAH OR10H4 P4HA2 PAH PANK1 PAOX PAQR7 PARP15 PCCA PCMT1 PCNX4 PCSK9 PCYT1A PDE2A PDLIM5 PDXDC1 PECR PEMT PFAS PGM5 PHGDH PHLPP2 PHYHD1 PKD1L2 PKD2L1 PKNOX2 PLG PM20D2 PNLIPRP2 PNPLA3 PNPLA7 PNRC1 PON1 POR PPDPF PPDPFL PRLR PRODH PRODH2 PSMD3 PTER PTPA PTPN11 PTRH1 PYCR3 PYROXD2 RAC3 RAD51B RBP4 REG4 ROCK1 RSAD2 SAFB2 SARDH SAT2 SCARB1 SCART1 SCO1 SCO2 SELENOO SERPINA6 SETD4 SFMBT1 SFXN2 SGF29 SGO2 SHF SHMT2 SI SIDT2 SLC10A2 SLC12A8 SLC13A1 SLC13A3 SLC16A10 SLC16A3 SLC16A9 SLC17A1 SLC17A3 SLC1A4 SLC22A1 SLC22A11 SLC22A16 SLC22A2 SLC22A24 SLC22A4 SLC22A5 SLC22A9 SLC23A1 SLC25A19 SLC25A26 SLC25A29 SLC25A45 SLC27A2 SLC27A5 SLC28A1 SLC2A9 SLC34A1 SLC36A1 SLC36A2 SLC38A4 SLC39A8 SLC47A1 SLC47A2 SLC51A SLC52A1 SLC5A10 SLC67A2 SLC6A12 SLC6A13 SLC6A19 SLC6A20 SLC7A11 SLC7A2 SLC7A5 SLC7A6 SLC7A7 SLC7A9 SLCO1A2 SLCO1B1 SLCO5A1 SMARCD1 SMLR1 SOAT1 SORD SPAG17 SRD5A2 SRSF12 ST6GALNAC1 STIMATE-MUSTN1 SUCLG2 SULT1A1 SULT2A1 SYNE2 TAS1R2 TDO2 THEM4 TIGD5 TKT TLCD4 TM6SF2 TMC4 TMEM163 TMEM229B TMEM230 TMEM266 TMEM268 TMEM45A TMEM86B TMEM94 TMPRSS11E TOP3A TP53BP1 TPRG1 TRIM58 TRIM65 TSKU TTC23L TTC38 TYK2 UBA5 UGT1A4 UGT1A5 UGT1A9 UGT2B15 UGT2B4 UGT2B7 UGT3A1 UMPS UPB1 UPP1 UQCRH VMO1 WARS1 WDR81 WHR1 XDH XKR9 YES1 ZNF28 ZNF799 ZPR1

Column: 41591_2022_2046_MOESM2_ESM.xlsx-Supplementary_Table_7-Gene_VEP
Caption: We quantified plasma levels of 9**1**  Supplementary tables
Genes (436): AADAT ABCA1 ABCA7 ABCC1 ABCC2 ABCC3 ABCC4 ABCG2 ABCG8 ABHD12 ABHD14A-ACY1 ABHD2 ABO ACAD11 ACAD8 ACADL ACADM ACADS ACMSD ACOT2 ACOT4 ACOT7 ACOX1 ACP1 ACP6 ACSF3 ACSM2A ACSM5 ACY3 ADH1A ADH1B ADH5 AFMID AGA AGMAT AGPAT1 AGPAT2 AGPAT3 AGXT AGXT2 AKR1C2 AKR1C3 AKR1D1 ALB ALDH1A2 ALDH1L1 ALDH4A1 ALDH7A1 ALDH8A1 ALDH9A1 ALMS1 ALPL AMDHD1 AOC1 AOX1 APOB APOE AQP10 ARG1 ARHGAP17 ARHGAP39 ARHGEF3 ARSA ARSB ASPG ASS1 ATP10A ATP10D B4GALT6 BAZ1B BBOX1 BCAT1 BCAT2 BPHL C16orf46 C1S C8orf74 CAPSL CASP9 CCDC38 CD83 CDA CELSR2 CERS4 CETP CFAP53 CHD7 CLPTM1 CLYBL CMIP COMT CORIN CPS1 CPT1B CSAD CTDNEP1 CTH CYB5A CYP21A2 CYP27A1 CYP2A6 CYP2C8 CYP2C9 CYP3A4 CYP3A43 CYP3A5 CYP3A7-CYP3A51P CYP4A11 CYP4B1 CYP4F11 CYP4F2 CYP51A1 CYP7A1 CYP7B1 CZIB DBH DDAH1 DDC DDTL DHTKD1 DMGDH DNAJA3 DNAJA4 DNAJC13 DNAJC21 DOCK6 DOCK7 DPEP1 DPYD DUOX2 ECI1 EGFL8 EHMT2 ELF2 ELL ELOC ELOVL2 ELOVL7 ENG ENOSF1 ENPP6 EPHX2 ETFA ETFDH FAAH FADS2 FBXL20 FBXO28 FGF2 FGGY FH FIGNL1 FMO3 FMO4 FRMD8 FUT2 GABRB1 GADL1 GATM GBA3 GBP3 GCDH GCH1 GCKR GDPD1 GGT1 GIMAP1 GLDC GLI2 GLMP GLP2R GLS2 GLTPD2 GLYATL2 GMIP GNMT GNPTAB GOT2 GPCPD1 GPR62 GSTA5 GSTM2 GSTP1 GTF2H1 H3-5 HACL1 HADHA HAL HAO2 HEATR4 HK1 HMCN2 HNF1A HPD HSD17B12 HSPBAP1 HYAL1 HYKK IDO2 IFIH1 IFT25 IQCF1 IQSEC3 ISX ITIH3 IVD JMJD1C JPT1 KIF11 KMO KYAT1 KYAT3 KYNU LACTB LAMC1 LDHC LIPC LIPG LPCAT4 LPL LSM12 LURAP1 MAB21L4 MAP3K7 MAPKAPK5 MAST1 MCCC1 MCM6 MED23 MGAM MOCOS MOCS1 MRI1 MROH6 MTCL3 MYL2 NAALAD2 NADK2 NAPRT NASP NAT1 NAT16 NAT2 NAT8 NBPF3 NDUFS7 NIPSNAP2 NIPSNAP3A NKAIN3 NMB NOTCH1 NOX4 NR5A1 NRL NT5C3A NUPR1 OPLAH OR10H4 P4HA2 PAH PANK1 PAOX PAQR7 PARP15 PCCA PCMT1 PCNX4 PCSK9 PCYT1A PDE2A PDLIM5 PDXDC1 PECR PEMT PFAS PGM5 PHGDH PHLPP2 PHYHD1 PKD1L2 PKD2L1 PKNOX2 PLG PM20D2 PNLIPRP2 PNPLA3 PNPLA7 PNRC1 PON1 POR PPDPF PPDPFL PRLR PRODH PRODH2 PSMD3 PTER PTPA PTPN11 PTRH1 PYCR3 PYROXD2 RAC3 RBP4 REG4 ROCK1 RSAD2 SAFB2 SARDH SAT2 SCARB1 SCART1 SCO1 SCO2 SELENOO SERPINA6 SETD4 SFMBT1 SFXN2 SGF29 SGO2 SHF SHMT2 SI SIDT2 SLC10A2 SLC12A8 SLC13A1 SLC13A3 SLC16A10 SLC16A3 SLC16A9 SLC17A1 SLC17A3 SLC1A4 SLC22A1 SLC22A11 SLC22A16 SLC22A2 SLC22A24 SLC22A4 SLC22A5 SLC22A9 SLC23A1 SLC25A19 SLC25A26 SLC25A29 SLC25A45 SLC27A2 SLC27A5 SLC28A1 SLC2A9 SLC34A1 SLC36A1 SLC36A2 SLC38A4 SLC39A8 SLC47A1 SLC47A2 SLC51A SLC52A1 SLC5A10 SLC67A2 SLC6A12 SLC6A13 SLC6A19 SLC6A20 SLC7A11 SLC7A2 SLC7A5 SLC7A6 SLC7A7 SLC7A9 SLCO1A2 SLCO1B1 SLCO5A1 SMARCD1 SMLR1 SOAT1 SORD SRD5A2 SRSF12 ST6GALNAC1 STIMATE-MUSTN1 SUCLG2 SULT1A1 SULT2A1 SYNE2 TAS1R2 TDO2 THEM4 TIGD5 TKT TLCD4 TM6SF2 TMC4 TMEM163 TMEM229B TMEM230 TMEM266 TMEM268 TMEM45A TMEM86B TMEM94 TMPRSS11E TOP3A TP53BP1 TPRG1 TRIM58 TRIM65 TSKU TTC23L TTC38 TYK2 UBA5 UGT1A4 UGT1A5 UGT1A9 UGT2B15 UGT2B4 UGT2B7 UGT3A1 UMPS UPB1 UPP1 UQCRH VMO1 WARS1 WDR81 WHR1 XDH XKR9 YES1 ZNF28 ZNF799 ZPR1

Column: 41591_2022_2046_MOESM2_ESM.xlsx-Supplementary_Table_7-Candidate_Causal_Gene
Caption: We quantified plasma levels of 9**1**  Supplementary tables
Genes (235): AADAT ABCA1 ABCA7 ABCC1 ABCC2 ABCC3 ABCG2 ABHD12 ABHD2 ACAD8 ACADM ACADS ACADVL ACMSD ACOT7 ACOX1 ACSF3 ACSM6 ACY1 ACY3 ADA ADSL AFMID AGA AGMAT AGPAT1 AGPAT2 AGPAT3 AGXT2 AHR AKR1A1 AKR1C4 AKR1D1 ALDH1L1 ALDH4A1 ALDH7A1 ALPL AMDHD1 AMPD2 ANGPTL3 ANGPTL8 AOC1 AOX1 APOB AQP10 ARG1 ARSA ASPG ASS1 ATP10D BBOX1 BCAT1 BCAT2 BHMT CBS CDA CDO1 CERS4 CERS5 CETP COMT CPS1 CPT2 CRAT CSAD CTH CYP1A2 CYP27A1 CYP2A6 CYP2E1 CYP4A11 CYP4F2 CYP7A1 CYP7B1 DBH DCXR DDAH1 DDC DEGS1 DIO1 DMGDH DPEP1 DPYD ECHDC1 ELOVL2 ELOVL7 ENG ENOSF1 ENPP6 ETFA ETFDH FAAH FDX1 FGF9 FGGY FMO3 GADL1 GAMT GATM GBA3 GCDH GCH1 GCKR GCSH GDPD1 GGT1 GLDC GLS2 GLTPD2 GLYAT GNMT GOT2 GPCPD1 GPT HACL1 HAL HAO2 HPD HSD17B2 HYKK IDO1 ISYNA1 IVD KMO KYAT1 KYAT3 KYNU LCT LDHA LDLR LIPC LIPG LPCAT3 LPCAT4 LPL MBOAT7 MCCC1 MFSD2A MGAM MLXIPL MOCOS MOCS1 NADK2 NAGS NAT16 NAT2 NAT8 NPL NR5A1 NT5C NT5C3A OPLAH ORMDL3 PAH PAOX PCCA PCK2 PCSK9 PEMT PHGDH PLA2G10 PNLIPRP2 PNPLA7 PPM1K PRODH PRODH2 PSPH PTRH1 PYCR3 RBP4 SARDH SAT2 SCARB1 SCD SEC14L2 SERPINA6 SGPP1 SI SLC10A2 SLC13A1 SLC13A3 SLC16A10 SLC16A12 SLC16A3 SLC16A9 SLC1A4 SLC22A1 SLC22A11 SLC22A16 SLC22A5 SLC23A1 SLC25A19 SLC25A29 SLC27A5 SLC28A1 SLC2A9 SLC38A1 SLC38A3 SLC38A4 SLC47A1 SLC51A SLC5A10 SLC5A11 SLC5A6 SLC6A12 SLC6A13 SLC6A19 SLC6A20 SLC7A11 SLC7A2 SLC7A5 SLC7A6 SLC7A7 SLC7A9 SOAT1 SORD SORT1 SPTLC3 SRD5A2 SUCLG2 SULT2A1 TAT TDO2 TH TKT TM6SF2 TMEM86B TRIB1 TTPA TTR TYMP UGT3A1 UMPS UPB1 UPP1

Column: 41591_2022_2046_MOESM2_ESM.xlsx-Supplementary_Table_10-Candidate_Causal_Gene; 41591_2022_2046_MOESM2_ESM.xlsx-Supplementary_Table_13-Candidate_Causal_Gene
Caption: We quantified plasma levels of 9**1**  Supplementary tables
Genes (234): AADAT ABCA1 ABCA7 ABCC1 ABCC2 ABCC3 ABCG2 ABHD12 ABHD2 ACAD8 ACADM ACADS ACADVL ACMSD ACOT7 ACOX1 ACSF3 ACSM6 ACY1 ACY3 ADA ADSL AFMID AGA AGMAT AGPAT1 AGPAT2 AGPAT3 AGXT2 AHR AKR1A1 AKR1C4 AKR1D1 ALDH1L1 ALDH4A1 ALDH7A1 ALPL AMDHD1 AMPD2 ANGPTL3 ANGPTL8 AOC1 AOX1 APOB AQP10 ARG1 ARSA ASPG ASS1 ATP10D BBOX1 BCAT1 BCAT2 BHMT CBS CDA CDO1 CERS4 CERS5 CETP COMT CPS1 CPT2 CRAT CSAD CTH CYP1A2 CYP27A1 CYP2A6 CYP2E1 CYP4A11 CYP4F2 CYP7A1 CYP7B1 DBH DCXR DDAH1 DDC DEGS1 DIO1 DMGDH DPEP1 DPYD ECHDC1 ELOVL2 ELOVL7 ENOSF1 ENPP6 ETFA ETFDH FAAH FDX1 FGF9 FGGY FMO3 GADL1 GAMT GATM GBA3 GCDH GCH1 GCKR GCSH GDPD1 GGT1 GLDC GLS2 GLTPD2 GLYAT GNMT GOT2 GPCPD1 GPT HACL1 HAL HAO2 HPD HSD17B2 HYKK IDO1 ISYNA1 IVD KMO KYAT1 KYAT3 KYNU LCT LDHA LDLR LIPC LIPG LPCAT3 LPCAT4 LPL MBOAT7 MCCC1 MFSD2A MGAM MLXIPL MOCOS MOCS1 NADK2 NAGS NAT16 NAT2 NAT8 NPL NR5A1 NT5C NT5C3A OPLAH ORMDL3 PAH PAOX PCCA PCK2 PCSK9 PEMT PHGDH PLA2G10 PNLIPRP2 PNPLA7 PPM1K PRODH PRODH2 PSPH PTRH1 PYCR3 RBP4 SARDH SAT2 SCARB1 SCD SEC14L2 SERPINA6 SGPP1 SI SLC10A2 SLC13A1 SLC13A3 SLC16A10 SLC16A12 SLC16A3 SLC16A9 SLC1A4 SLC22A1 SLC22A11 SLC22A16 SLC22A5 SLC23A1 SLC25A19 SLC25A29 SLC27A5 SLC28A1 SLC2A9 SLC38A1 SLC38A3 SLC38A4 SLC47A1 SLC51A SLC5A10 SLC5A11 SLC5A6 SLC6A12 SLC6A13 SLC6A19 SLC6A20 SLC7A11 SLC7A2 SLC7A5 SLC7A6 SLC7A7 SLC7A9 SOAT1 SORD SORT1 SPTLC3 SRD5A2 SUCLG2 SULT2A1 TAT TDO2 TH TKT TM6SF2 TMEM86B TRIB1 TTPA TTR TYMP UGT3A1 UMPS UPB1 UPP1

Column: 41591_2022_2046_MOESM2_ESM.xlsx-Supplementary_Table_10-gene_eQTL
Caption: We quantified plasma levels of 9**1**  Supplementary tables
Genes (261): AADAT ABCA1 ABCA7 ABCC1 ABCC2 ABCC3 ABCC4 ABCG2 ABCG8 ABHD2 ACADM ACADS ACOT2 ACOT4 ACOT7 ACOX1 ACSF3 ACY3 ADA ADH1B ADSL AGA AGPAT1 AGPAT2 AGXT AGXT2 AHR AKR1C2 ALDH1L1 ALDH7A1 ALDH9A1 ALPL AMPD2 ANGPTL3 AOC1 AOX1 APOA1 APOB APOE AQP10 ARG1 ARSA ASPG ASS1 ATP10D BCAT1 BCAT2 BPHL CAPSL CBS CDA CDO1 CERS4 CETP CLYBL COMT CPS1 CPT2 CRAT CTH CYB5A CYP1A2 CYP21A2 CYP2A6 CYP2C19 CYP2C8 CYP2C9 CYP3A5 CYP3A7 CYP4A11 CYP4B1 CYP4F2 CYP51A1 CYP7A1 DCXR DDAH1 DHTKD1 DMGDH DNAJA3 DNAJA4 DPEP1 DPYD DUOX2 ECI1 ELF2 ELOVL2 ELOVL7 ENOSF1 ENPP6 EPHX2 ETFA ETFDH FAAH FADS1 FBXL20 FDX1 FGF2 FMO3 FUT2 GADL1 GATM GCDH GCH1 GCKR GCSH GDPD1 GGT1 GLDC GLI2 GLP2R GLS2 GNMT GNPTAB GOT2 GPT GSTA5 HAL HAO2 HEATR4 HYKK IDO1 IVD KYNU LACTB LDHA LIPC LIPG LPCAT3 LPCAT4 LPL MAB21L4 MAPKAPK5 MBOAT7 MCCC1 MFSD2A MLXIPL MOCOS MOCS1 MRI1 MROH6 NAALAD2 NADK2 NAGS NAT16 NAT2 NAT8 NIPSNAP3A NMB NT5C3A OPLAH PAH PAOX PCCA PCMT1 PDLIM5 PECR PEMT PFAS PGM5 PHGDH PKD1L2 PKNOX2 PM20D2 PNLIPRP2 PNPLA3 PON1 POR PPDPF PPDPFL PPM1K PRODH PRODH2 PSPH PTER PTPN11 PTRH1 PYROXD2 RBP4 REG4 ROCK1 SARDH SAT2 SCARB1 SCD SCO1 SEC14L2 SERPINA6 SFMBT1 SFXN2 SLC13A3 SLC16A3 SLC16A9 SLC17A1 SLC17A3 SLC1A4 SLC22A1 SLC22A16 SLC22A2 SLC22A5 SLC22A9 SLC25A19 SLC25A26 SLC25A29 SLC25A45 SLC27A2 SLC28A1 SLC2A9 SLC34A1 SLC36A1 SLC39A8 SLC47A1 SLC47A2 SLC51A SLC52A1 SLC5A10 SLC5A11 SLC6A12 SLC6A13 SLC6A19 SLC7A2 SLC7A5 SLC7A7 SLC7A9 SLCO1B3 SLCO1C1 SLCO5A1 SMLR1 SOAT1 SORD SORT1 SPTLC3 ST6GALNAC1 SUCLG2 SULT1A1 SULT2A1 TDO2 TH THEM4 TIGD5 TKT TLCD4 TMEM229B TMEM230 TMEM45A TMEM86B TMPRSS11E TOP3A TRIM58 TRIM65 TTC38 TTPA TYMP UBA5 UGT2B17 UGT2B4 UMPS UPB1 UPP1 WDR81 XKR9 ZNF28

Column: 41591_2022_2046_MOESM2_ESM.xlsx-Supplementary_Table_10-IEM_gene
Caption: We quantified plasma levels of 9**1**  Supplementary tables
Genes (90): ABCA1 ABCC2 ABHD12 ACAD8 ACADM ACADS ACADVL ACOX1 ACSF3 ACY1 ADA ADSL AGA AKR1D1 ALDH4A1 ALDH7A1 ALPL APOB ARG1 ARSA ASS1 CBS CETP CPS1 CPT2 CTH CYP27A1 CYP7A1 CYP7B1 DBH DCXR DDC DMGDH DPYD ETFA ETFDH FMO3 GAMT GATM GCDH GCH1 GCSH GGT1 GLDC GNMT HAL HPD IVD KYNU LCT LDHA LDLR LIPC LPL MCCC1 MOCOS MOCS1 NADK2 NAGS NT5C3A OPLAH PAH PCCA PCK2 PCSK9 PHGDH PPM1K PRODH PSPH RBP4 SARDH SI SLC16A12 SLC1A4 SLC22A5 SLC25A19 SLC36A2 SLC38A3 SLC6A19 SLC7A7 SLC7A9 TAT TDO2 TH TKT TTPA TYMP UGT1A1 UMPS UPB1

Column: 41591_2022_2046_MOESM2_ESM.xlsx-Supplementary_Table_11-Gene
Caption: We quantified plasma levels of 9**1**  Supplementary tables
Genes (11): ACADM ACADVL ACSF3 CTH FMO3 IVD LIPC PAH PRODH SLC36A2 SLC6A19

Column: 41591_2022_2046_MOESM2_ESM.xlsx-Supplementary_Table_12-Candidate_Causal_Gene
Caption: We quantified plasma levels of 9**1**  Supplementary tables
Genes (87): ABCA1 ABCC2 ABHD12 ACAD8 ACADM ACADS ACADVL ACOX1 ACSF3 ACY1 ADA ADSL AGA AKR1D1 ALDH4A1 ALDH7A1 ALPL APOB ARG1 ARSA ASS1 CBS CETP CPS1 CPT2 CTH CYP27A1 CYP7A1 CYP7B1 DBH DCXR DDC DMGDH DPYD ETFA ETFDH FMO3 GAMT GATM GCDH GCH1 GCSH GGT1 GLDC GNMT HAL HPD IVD KYNU LCT LDHA LDLR LIPC LPL MCCC1 MOCOS MOCS1 NADK2 NAGS NT5C3A OPLAH PAH PCCA PCK2 PCSK9 PHGDH PPM1K PRODH PSPH RBP4 SARDH SI SLC16A12 SLC1A4 SLC25A19 SLC38A3 SLC6A19 SLC7A7 SLC7A9 TAT TDO2 TH TKT TTPA TYMP UMPS UPB1

Column: 41591_2022_2046_MOESM2_ESM.xlsx-Supplementary_Table_13-Gene_VEP
Caption: We quantified plasma levels of 9**1**  Supplementary tables
Genes (442): AADAT ABCA1 ABCA7 ABCC1 ABCC2 ABCC3 ABCC4 ABCG2 ABCG8 ABHD12 ABHD14A-ACY1 ABHD2 ABO ACAD11 ACAD8 ACADL ACADM ACADS ACMSD ACOT2 ACOT4 ACOT7 ACOX1 ACP1 ACP6 ACSF3 ACSM2A ACSM5 ACY3 ADH1A ADH1B ADH5 AFMID AGA AGMAT AGPAT1 AGPAT2 AGPAT3 AGXT AGXT2 AKR1C2 AKR1C3 AKR1D1 ALB ALDH1A2 ALDH1L1 ALDH4A1 ALDH7A1 ALDH8A1 ALDH9A1 ALMS1 ALPL AMDHD1 AOC1 AOX1 APOB APOE AQP10 ARG1 ARHGAP17 ARHGAP39 ARHGEF3 ARSA ARSB ASPG ASS1 ATP10A ATP10D B4GALT6 BAZ1B BBOX1 BCAT1 BCAT2 BPHL C16orf46 C1S C8orf74 CAPSL CAPZB CASP9 CCDC38 CD83 CDA CELSR2 CERS4 CETP CFAP53 CHD7 CLPTM1 CLYBL CMIP COMT CORIN CPS1 CPT1B CSAD CTDNEP1 CTH CYB5A CYP21A2 CYP27A1 CYP2A6 CYP2C8 CYP2C9 CYP3A4 CYP3A43 CYP3A5 CYP3A7-CYP3A51P CYP4A11 CYP4B1 CYP4F11 CYP4F2 CYP51A1 CYP7A1 CYP7B1 CZIB DBH DDAH1 DDC DDTL DHTKD1 DMGDH DNAJA3 DNAJA4 DNAJC13 DNAJC21 DOCK6 DOCK7 DPEP1 DPYD DUOX2 ECI1 EGFL8 EHMT2 ELF2 ELL ELOC ELOVL2 ELOVL7 ENOSF1 ENPP6 EPHX2 ETFA ETFDH FAAH FADS2 FBXL20 FBXO28 FGF2 FGGY FH FIGNL1 FMO3 FMO4 FRMD8 FUT2 GABRB1 GADL1 GATM GBA3 GBP3 GCDH GCH1 GCKR GDPD1 GGT1 GIMAP1 GLDC GLI2 GLMP GLP2R GLS2 GLTPD2 GLYATL2 GMIP GNMT GNPTAB GOT2 GPCPD1 GPR62 GSTA5 GSTM2 GSTP1 GTF2H1 H3-5 HACL1 HADHA HAL HAO2 HEATR4 HK1 HMCN2 HNF1A HPD HSD17B12 HSPBAP1 HYAL1 HYKK IDO2 IFIH1 IFT25 IQCF1 IQSEC3 ISX ITIH3 IVD JMJD1C JPT1 KIF11 KMO KYAT1 KYAT3 KYNU LACTB LAMC1 LDHC LIPC LIPG LPCAT4 LPL LRRC36 LSM12 LURAP1 MAB21L4 MAP3K7 MAPKAPK5 MAST1 MCCC1 MCM6 MED23 MGAM MOCOS MOCS1 MRI1 MROH6 MTCL3 MYL2 MYLK NAALAD2 NADK2 NAPRT NASP NAT1 NAT16 NAT2 NAT8 NBPF3 NDUFS7 NIPSNAP2 NIPSNAP3A NKAIN3 NMB NOTCH1 NOX4 NPL NR5A1 NRL NT5C3A NUPR1 OPLAH OR10H4 P4HA2 PAH PANK1 PAOX PAQR7 PARP15 PCCA PCMT1 PCNX4 PCSK9 PCYT1A PDE2A PDLIM5 PDXDC1 PECR PEMT PFAS PGM5 PHGDH PHLPP2 PHYHD1 PKD1L2 PKD2L1 PKNOX2 PLG PM20D2 PNLIPRP2 PNPLA3 PNPLA7 PNRC1 PON1 POR PPDPF PPDPFL PRLR PRODH PRODH2 PRSS50 PSMD3 PTER PTPA PTPN11 PTRH1 PYCR3 PYROXD2 RAC3 RAD51B RBP4 REG4 ROCK1 RSAD2 SAFB2 SARDH SAT2 SCARB1 SCART1 SCO1 SCO2 SELENOO SERPINA6 SETD4 SFMBT1 SFXN2 SGF29 SGO2 SHF SHMT2 SI SIDT2 SLC10A2 SLC12A8 SLC13A1 SLC13A3 SLC16A10 SLC16A3 SLC16A9 SLC17A1 SLC17A3 SLC1A4 SLC22A1 SLC22A11 SLC22A16 SLC22A2 SLC22A24 SLC22A4 SLC22A5 SLC22A9 SLC23A1 SLC25A19 SLC25A26 SLC25A29 SLC25A45 SLC27A2 SLC27A5 SLC28A1 SLC2A9 SLC34A1 SLC36A1 SLC36A2 SLC38A4 SLC39A8 SLC47A1 SLC47A2 SLC51A SLC52A1 SLC5A10 SLC67A2 SLC6A12 SLC6A13 SLC6A19 SLC6A20 SLC7A11 SLC7A2 SLC7A5 SLC7A6 SLC7A7 SLC7A9 SLCO1A2 SLCO1B1 SLCO5A1 SMARCD1 SMLR1 SOAT1 SORD SPAG17 SRD5A2 SRSF12 ST6GALNAC1 STIMATE-MUSTN1 SUCLG2 SULT1A1 SULT2A1 SYNE2 TAS1R2 TDO2 THEM4 TIGD5 TKT TLCD4 TM6SF2 TMC4 TMEM163 TMEM229B TMEM230 TMEM266 TMEM268 TMEM45A TMEM86B TMEM94 TMPRSS11E TOP3A TP53BP1 TPRG1 TRIM58 TRIM65 TSKU TTC23L TTC38 TYK2 UBA5 UGT1A4 UGT1A5 UGT1A9 UGT2B15 UGT2B4 UGT2B7 UGT3A1 UMPS UPB1 UPP1 UQCRH VMO1 WARS1 WDR81 WHR1 XDH XKR9 YES1 ZNF28 ZNF799 ZPR1

Column: 41591_2022_2046_MOESM2_ESM.xlsx-Supplementary_Table_18-NeighborType_or_Gene
Caption: We quantified plasma levels of 9**1**  Supplementary tables
Genes (134): AADAT ABCC1 ABCC2 ABCC3 ABCG2 ABO ACADL ACADM ACOT2 ACOT4 ACOX1 ACSM2A ADH1B AFMID AGXT2 AKR1D1 ALB ALDH1A2 ALDH4A1 AOC1 AOX1 ASPG CASP9 CD83 CETP COMT CPS1 CTH CYP21A2 CYP2A6 CYP2C8 CYP2C9 CYP3A43 CYP3A7-CYP3A51P CYP4A11 CYP4F11 CYP4F2 CYP7A1 DBH DDTL DHTKD1 DNAJC13 DPEP1 EPHX2 FAAH FADS2 FMO4 FRMD8 FUT2 GBA3 GCKR GGT1 GNMT GOT2 GSTA5 GSTM2 GSTP1 H3-5 HACL1 HEATR4 HMCN2 HSD17B12 IDO2 KMO KYAT1 KYAT3 KYNU LIPC MCM6 MED23 MOCOS NT5C3A NUPR1 P4HA2 PAOX PCYT1A PKD1L2 PKD2L1 PNLIPRP2 POR PPDPFL PRODH REG4 SCARB1 SELENOO SGF29 SLC10A2 SLC16A9 SLC17A1 SLC17A3 SLC22A1 SLC22A11 SLC22A2 SLC22A24 SLC22A4 SLC22A5 SLC22A9 SLC23A1 SLC25A26 SLC25A45 SLC27A2 SLC28A1 SLC34A1 SLC36A2 SLC39A8 SLC47A1 SLC51A SLC52A1 SLC67A2 SLC6A13 SLC6A20 SLC7A5 SLC7A6 SLC7A9 SLCO1A2 SLCO1B1 SOAT1 SRD5A2 SULT1A1 SULT2A1 THEM4 TMEM266 TMPRSS11E TRIM38 UBA5 UGT1A4 UGT1A5 UGT1A9 UGT2B15 UGT2B4 UGT2B7 UGT3A1 XDH ZNF799

Column: 41591_2022_2046_MOESM2_ESM.xlsx-Supplementary_Table_19-NeighborType_or_Gene
Caption: We quantified plasma levels of 9**1**  Supplementary tables
Genes (62): ABCC1 ABCG2 ACADM ACOT4 AKR1D1 ALB ALDH1A2 ALDH4A1 AOX1 CASP9 CD83 CETP COMT CPS1 CYP2A6 CYP2C8 CYP2C9 CYP3A43 CYP3A7-CYP3A51P CYP4A11 CYP4F11 CYP4F2 DBH DPEP1 FAAH FADS2 GBA3 GGT1 GOT2 GSTA5 GSTP1 HACL1 HMCN2 KMO KYAT1 LIPC MED23 MOCOS NUPR1 P4HA2 PCYT1A PKD2L1 SLC17A1 SLC17A3 SLC22A1 SLC22A11 SLC22A2 SLC22A24 SLC22A4 SLC22A5 SLC28A1 SLC47A1 SLC7A6 SLCO1B1 SOAT1 SULT1A1 SULT2A1 THEM4 UGT1A9 UGT2B15 UGT3A1 ZNF799
